Paper: PMC12855962
Source: Rummagene, which extracts columns of genes from supplementary tables. Genes are given as human symbols even where the study used another organism, and not in the table's order.

Column: 42003_2025_9406_MOESM4_ESM.xlsx-Suppl_Data_1-Gene_bait_list
Genes (74): AFF3, AJUBA, ARID1A, ARID2, ARID5B, ATM, ATP2A2, BCL11B, BRAF, CACNA1D, CARD11, CASP8, CCND1, CDKN2A, COBLL1, CREBBP, CTCF, CTNNB1, DCLK1, DCLRE1A, DDR2, DNMT3A, EGFR, EIF2D, EP300, ERBB2, ERBB3, ERBB4, EZH2, FAT1, FAT2, FAT3, FAT4, FBXO21, FBXW7, FGFR3, FLT3, GRIN2A, HRAS, KDM6A, KDR, KEAP1, KIT, KMT2C, KMT2D, KRAS, LRP1B, MTOR, NF1, NF2, NFE2L2, NOTCH1, NOTCH2, NOTCH3, NOTCH4, NRAS, PIK3CA, PTCH1, PTEN, RB1, ROS1, SMAD4, SMARCA4, SMO, SOX2, STAT5B, TERT, TET2, TGFBR1, TGFBR2, TP53, TSC1, VHL, ZNF750
